Paper: PMC3691455
Gene lists read by software from the paper's tables and supplementary files (Rummagene). Names were converted to human gene symbols, whatever the organism studied; row order is not kept.

Column: supp_jcb.201205125_JCB_201205125_TableS3.xlsx-Sheet1-Unnamed_2
Caption: Supplemental Material
Genes (23): CTTNBP2NL, RIF1, MTCL1, SLC12A4, PLCG1, PROSER2, ZNF638, CRTC2, CSNK2B, KIF20A, ZNF827, SRRM2, RBM39, CEP57, ANKRD26, LMTK2, CCDC6, YTHDF2, ETV3, ANXA1, RPS2, BRIX1, SIPA1L1

Column: supp_jcb.201205125_JCB_201205125_TableS3.xlsx-Sheet1-Unnamed_3
Caption: Supplemental Material
Genes (18): CTTNBP2NL, KIF20A, SRRM2, CRTC2, MTCL1, RBM39, RPS2, PROSER2, RIF1, ANXA1, SIPA1L1, ETV3, CEP57, SLC12A4, BRIX1, ANKRD26, ZNF638, CCDC6
